Paper: PMC3075844
Source: Rummagene, which extracts columns of genes from supplementary tables. Genes are given as human symbols even where the study used another organism, and not in the table's order.

Column: v1.xml-Table_3-Gene_Symbol
Genes (42): GPER1, ESM1, PTGS2, PTK2B, ADAMTS1, ASS1, CXCR4, TFPI2, ADGRG6, CCL20, CD59, JUP, CYP1B1, PLAT, THBD, IL33, ACKR1, RNASE1, TNFRSF6B, COCH, LTBP1, ICAM1, IGFBP5, NOSTRIN, CD14, TF, ADAM15, ESAM, ITGB4, APLN, PRDX3, FST, TXNIP, CD44, SLC2A1, ANGPT2, TEK, HS3ST1, CYP3A5, NPR1, KLF2, KLF4
